Gene lists read by software from the paper's tables and supplementary files (Rummagene). Names were converted to human gene symbols, whatever the organism studied; row order is not kept.

Genes (9): KRT1, KRT10, KRT15, KRT16, KRT18, KRT20, KRT5, KRT7, KRT9
Column: pone.0279259.s002.docx-0-Item
Caption: The final version of valid and reliable scale.(DOCX)  Click here for additional data file

Genes (14): KRT1, KRT10, KRT14, KRT15, KRT16, KRT17, KRT18, KRT19, KRT20, KRT3, KRT4, KRT5, KRT7, KRT9
Column: pone.0279259.pdf-1-Item_Number; pone.0279259.s001.docx-0-Item
Caption: All items of pool scale.(DOCX)  Click here for additional data file

Paper: PMC9770401
